Paper: PMC4200084
Source: Rummagene, which extracts columns of genes from supplementary tables. Genes are given as human symbols even where the study used another organism, and not in the table's order.

Column: bjc2014429a.nxml--Unnamed_0
Caption: as somatic. Among these were previously known hotspot mutations in BRAF, PIK3CA and CTNNB1 (**Table 1**)  Genes with validated somatic hotspot mutationsGeneBRAFKRASPIK3CA ex20PIK3CA ex9CTNNB1ANTXR1CEP135CRYBB1MORC2SLC36A1GALNT9PI15KRT82CNTFGLDCMBTPS1OR9Q2R3HDM1TTPAL
Genes (17): ANTXR1 BRAF CEP135 CNTF CRYBB1 CTNNB1 GALNT9 GLDC KRAS KRT82 MBTPS1 MORC2 OR9Q2 PI15 R3HDM1 SLC36A1 TTPAL
